Paper: PMC13764452
Source: Rummagene, which extracts columns of genes from supplementary tables. Genes are given as human symbols even where the study used another organism, and not in the table's order.

Column: v1.xml-Table_1-Regulon
Genes (10): CENPA CSDE1 HMGB1 HMGB2 SSRP1 SUB1 TAX1BP1 TCF19 TCF25 WDHD1
